Paper: PMC4807162
Gene lists read by software from the paper's tables and supplementary files (Rummagene). Names were converted to human gene symbols, whatever the organism studied; row order is not kept.

Column: ijbsv12p0427s1.xlsx-Table_S4-Unnamed_1
Caption: majority of these reads were 23 nucleotides in size for both parental and spheroids (**Additional File 1**)  Figures S1, Tables S1-S9  Click here for additional data file
Genes (47): PTP4A1, RAB11FIP2, GCM2, LCORL, NALF1, C1orf167, LURAP1L, VPS13C, NEK1, ZFP41, GIPC3, RAPGEF2, ACADSB, HOOK3, HIC1, ZNF518B, HILPDA, USP1, MUL1, GNG13, TAOK1, HNRNPA2B1, ARID4B, NFIX, SRXN1, EVC, RB1, BMPR2, SHC3, PAN3, POU3F1, SLAIN2, SMC5, CNOT6L, LCLAT1, GRK2, KLK4, PRX, MSTN, CPSF6, WIF1, ASPNAT, RP2, NFIC, CNKSR2, GAB1, SPRED1

Column: ijbsv12p0427s1.xlsx-Table_S5-Unnamed_1
Caption: majority of these reads were 23 nucleotides in size for both parental and spheroids (**Additional File 1**)  Figures S1, Tables S1-S9  Click here for additional data file
Genes (48): LAPTM4A, GRIK2, OTUD7B, SCYL1, RFWD3, ZHX1, UBIAD1, TBL1XR1, SEMA4D, KIF1C, BRWD3, ZSWIM6, C6orf89, ADORA2B, PSMF1, SLC39A9, IER3IP1, TNIP1, RALBP1, PYROXD1, TOMM40L, ANKRD54, TMEM201, RBM39, ATXN7, ADAMTS6, KATNBL1, KANK1, TRPS1, STC1, NRIP3, GZF1, GCNT1, HIBADH, FAM177A1, LACTB, ZNF436, OSBPL9, IRF4, AGPAT3, CCDC88A, HIF1AN, BPTF, DGKG, PRKRA, ENPEP, SERAC1, ARID2
